Paper: PMC4232006
Gene lists read by software from the paper's tables and supplementary files (Rummagene). Names were converted to human gene symbols, whatever the organism studied; row order is not kept.

Column: dme0027-0136.pdf-2-Co-transporter
Genes (6): SLC5A11, SLC5A2, SLC5A3, SLC5A1, SLC5A9, SLC5A10

Column: dme0027-0136.pdf-2-Gene
Genes (5): SLC5A1, SLC5A9, SLC5A10, SLC5A3, SLC5A2
